Gene lists read by software from the paper's tables and supplementary files (Rummagene). Names were converted to human gene symbols, whatever the organism studied; row order is not kept.

Genes (5): BPNT2 CYRIB HUWE1 NDRG1 ZDHHC9
Column: 41467_2024_51634_MOESM7_ESM.xlsx-Fig_3-Unnamed_1; 41467_2024_51634_MOESM7_ESM.xlsx-Sup_Fig_5-Unnamed_1; 41467_2024_51634_MOESM7_ESM.xlsx-Sup_Fig_6-Unnamed_1

Genes (7): BPNT2 CYRIB HUWE1 IGF2BP3 NDRG1 TP53 ZDHHC9
Column: 41467_2024_51634_MOESM7_ESM.xlsx-Sup_Fig_10-Unnamed_1

Paper: PMC11358264
